Gene lists read by software from the paper's tables and supplementary files (Rummagene). Names were converted to human gene symbols, whatever the organism studied; row order is not kept.

Genes (13): ASH1L TNS1 PEX14 SCAMP3 EFR3B ENTREP3 CD160 POMC ANTXR1 GRHL1 HCN3 NUDT17 ADCY3
Column: MOL2-14-42-s001.docx-0-Gene
Caption: significant after adjustment for multiple testing by the Benjamini–Hochberg method are provided in Table **S1**  Table S1 . Individual association of the previously identified CpGs with BC risk in the ESTHER study and reported methylation direction. Table S2 . SNPs used for genetic risk score construction. Table S3 . Environmental risk scores from previous studies and availability/modification of related variables in ESTHER. Table S4 . Performance of risk scores with respect to time to diagnosis in cases. Fig. S1. Correlation among risk scores  Click here for additional data file

Genes (20): TACC2 TECPR1 SUB1 FAM114A1 RPS23 TRIM40 CYP51A1 LMX1B ZNF311 TLR10 ATG10 FGFR2 TLR1 PTH1R ESR1 MAP3K1 SKIDA1 CMSS1 ADO SLC22A5
Column: MOL2-14-42-s001.docx-1-Gene

Genes (15): PTHLH CD151 PNPLA2 OVOL1 EFEMP2 MUS81 MLLT10 TNNT3 ANO9 CCND1 TPCN2 PIDD1 ZMIZ1 SNX32 LSP1
Column: MOL2-14-42-s001.docx-2-Gene

Genes (17): HAPLN4 FTO SSBP4 MAU2 INF2 GNAO1 KANSL1 RIN3 CCDC88C ISYNA1 HDDC3 ARHGAP27 CRHR1 MAPT CAVIN1 RAD51B UNC45A
Column: MOL2-14-42-s001.docx-3-Gene

Genes (19): RUSC1 BCL2L15 FBXO46 TTC28 ISYNA1 PEX14 KLHDC7A TRMT1 HAPLN4 NUDT17 BABAM1 MAFF ELL TENT5C LRRC25 ASH1L SSBP4 CILP2 ZSWIM4
Column: MOL2-14-42-s001.docx-4-Gene

Genes (14): ZBTB38 SLC22A5 ANTXR1 CDKN1A TRIM27 MAP3K1 HSPA4 ATG10 TNP1 TLR1 SLC6A18 ZNF311 RASA2 TRIM31
Column: MOL2-14-42-s001.docx-5-Gene

Genes (14): LSP1 EFEMP2 SIRT5 CCDC85B MLLT10 ESR1 MRPL23 CEND1 KAT5 CDKN1A ZNF365 H2AC13 TRIM27 ZMIZ1
Column: MOL2-14-42-s001.docx-6-Gene

Genes (16): IMP3 CCDC88C MRPL23 CAVIN1 SNX32 RAD51B CEND1 PIDD1 CD151 CCDC85B CRACR2B ADCY9 ARHGAP27 RCCD1 MAPT TOX3
Column: MOL2-14-42-s001.docx-7-Gene

Genes (20): ANO8 SSBP4 KCNN4 LRRC25 APOBEC3B LYPD5 GIPR ARL17A ZNF45 NDUFA13 TM6SF2 MAPT KANSL1 KCTD1 CHST9 GATAD2A ARHGAP27 ISYNA1 HAPLN4 MAU2
Column: MOL2-14-42-s001.docx-8-Gene

Genes (39): ADAM18 KLHL24 FMO5 MIGA2 ACRV1 CREG2 DIRAS3 IER3 MPPED2 LTB4R HKDC1 FZD6 OPTN XBP1 LRRC8B PPP2R2D HSCB BLNK TNRC6B DUT DDHD1 BATF2 RBBP4 UPK1B TRIM13 COL2A1 RPL27A P2RY14 SLC25A12 FAM114A2 GRAMD2B APC RHOBTB1 PNKD CHST10 GREB1 SETDB1 MGAT4C PITHD1
Column: MOL2-14-42-s001.docx-9-Gene

Genes (44): NAGLU GCSAML SH3GLB1 SAP130 ZFP1 IRF3 HCK RAB4A WDR47 SDHB ASPM POLR3GL ALDH1A3 SRM GPATCH3 CTIF MT1E SP100 ADGRE3 NTRK1 ZBTB17 EFTUD2 PCBP3 TMC3 TATDN3 ATP2B4 RPIA INO80B ZNF646 H2BC21 ARHGDIG KCND3 MYOG CEP85 GYS1 CCDC68 SUGP2 GNG4 WFDC2 PEX13 SSBP3 CUEDC1 LIN37 PLEKHH3
Column: MOL2-14-42-s001.docx-10-Gene

Genes (46): SEMA3B TTC1 MANBA MCUR1 JAKMIP1 PRP4K H4C1 UTP15 PCOLCE2 CEP72 SOS1 CEP135 ANXA5 DHX30 TFRC CANX RPS23 STAG1 RYK RBM43 RAD18 HMGXB3 ING2 HINT1 SEC24D MTRR LAP3 UGDH MRPL3 GMPR GK5 STIMATE SRF ZSCAN26 WDPCP WDR5B FIGN CCDC110 PLCXD2 NMU LRRFIP1 MAP9 YTHDC1 PHACTR1 PPA2 ATP2C1
Column: MOL2-14-42-s001.docx-11-Gene

Genes (46): ENO2 ZNF804B CUL2 HNF1A ANKS1B MSC KRAS ABI1 RHEB CHORDC1 CAVIN3 NIPAL2 TRAF6 H3C3 EEA1 SLC68A1 SFXN2 ABCA2 GLI4 BCL7A DNAJB6 SLC25A22 NRCAM CATSPERQ THEM6 RBM12B DLX5 BUB3 GLP1R FAM76B DGKZ PANX1 E2F5 WAPL EI24 DMTF1 TNFRSF10D NELFB ZNF311 TMT1B CHLSN LMBR1 GNPTAB BAMBI NEK6 FGFR2
Column: MOL2-14-42-s001.docx-12-Gene

Genes (42): NIPA1 MT1F CEMIP ITPKA DZIP1 EMC9 TTR MYBBP1A FANCA SLC11A2 HSD11B1L PKM ROGDI TEP1 PTPN2 PARP2 CASC3 UBE3A WNT3 CRK MPP2 PGLS BRME1 ATP10A NSRP1 FGF9 SLC35D4 TRAF3 CDCA4 FBXO33 TCF12 UNKL RNF213 MYO9A RAB26 ARIH1 MAP3K9 PYCARD VPS18 TXNRD1 ZC3H11D PGBD4
Column: MOL2-14-42-s001.docx-13-Gene

Genes (38): FHL1 LHFPL6 MAX KCTD18 CD320 ERCC1 DTNBP1 C19orf12 CELSR1 RNF185 ACVR2A SPECC1 RANGAP1 CDC37L1 RAB4B C2orf69 WDR82 MIF POLRMT PPFIA1 BCL11A SETD9 RTN4R HERC6 COLGALT1 GNAS CBR3 TRIB3 KIF3B ROBO1 ERGIC3 MORC3 CD164 SULF2 PSMA1 TTLL12 CCDC117 PNPLA3
Column: MOL2-14-42-s001.docx-14-Gene

Genes (28): CHODL BTNL9 OLFML2B CMTM6 H1-1 ZNF804A LRRTM4 CEPT1 WWTR1 COQ10B CACHD1 RNF11 C2orf76 NOL10 NOP53 MRPL30 AGXT2 GXYLT2 MIGA1 NDUFA10 TMED5 S100A10 PRKACB ATAD2B PTPN14 USP13 NUDT3 FSTL4
Column: MOL2-14-42-s001.docx-15-Gene

Genes (34): NUMB ARMC1 ST7 MMP21 MYO5C ATP5F1C CRADD NAV3 TPD52 CD63 ZNF12 TMEM132D ADAM10 ADD3 SLAIN1 QKI MATN2 RECK DENND1A PSME1 ZFAND4 CALU LMTK2 CUL4A RPS27L SPTY2D1 ZNF273 OR6C65 XRCC2 PTPRJ NCAPG2 FCHSD2 MYEF2 CHUK
Column: MOL2-14-42-s001.docx-16-Gene

Genes (12): ASXL3 GPR176 CHD3 ZNF585B CDH26 TNRC6C RAB12 CPAMD8 NUSAP1 SH3KBP1 KIAA0753 SPG7
Column: MOL2-14-42-s001.docx-17-Gene

Paper: PMC6944111
